Source: Rummagene, which extracts columns of genes from supplementary tables. Genes are given as human symbols even where the study used another organism, and not in the table's order.

Genes (120): H2AC21, ANKRA2, GCN1, CTSS, GFM1, HSP90AA1, RBM19, NAALAD2, COPS3, LDHA, CDC5L, HPCAL1, UBXN4, LEO1, SETMAR, HSPA8, VPS39, CTSD, SUPT16H, PDLIM5, FKBP1A, ISOC2, MTCH1, DNAJC21, TPX2, ARRB1, AGA, LOXL2, ACVR1, ALPP, FBXO32, CASP2, RBM5, ITPA, SPHK1, CS, SLC8A1, TPI1, NXF1, EIF2B4, FTH1, MAP3K7, CEBPZ, GCNT1, DNAJC7, OSBP, ADAMTS3, FKBP4, STX1A, ANXA3, SYT2, SF3A2, PIGK, SOD1, PARK7, FNTA, RFC4, PLD1, NIPA2, QTRT1, GSTM1, AIP, EED, MELTF, AP3D1, EIF2S1, TUB, DRAM1, SLC4A1AP, NAA38, PCCB, CLINT1, SUGP1, ACTN2, KCNIP3, SAR1B, THOP1, SLC2A2, SART1, MGST3, PACSIN1, SLC3A1, TXNDC17, PNN, H2AJ, MAPKAP1, AMFR, PMVK, EEF1B2, LGMN, MGST1, SLC6A4, PCNA, NDUFA2, PPT1, NASP, MFAP1, PATJ, ORC5, MRPL38, SH3GL3, POLR1B, ATG12, SPG7, CDO1, TUBB4B, GRN, HSBP1, SHOC2, PUF60, PLD3, CD53, TXN, GRM7, MCM5, MCM10, TRIO, GNA12, PFKM, EIF4EBP2
Column: pntd.0002923.s008.xlsx-networks-Symbol
Caption: p-value 10−40, and (5) Carbohydrate Metabolism, Drug Metabolism, Lipid Metabolism (adjusted p-value 10−39) (Supplementary **data S8**)  Summary of the IPA analysis [57] containing lists of networks, biological functions, canonical pathways, and the top molecules being down- and up-regulated based on the relative fold changes of expression.(XLSX)  Click here for additional data file

Genes (28): FKBP4, KIN, TBCE, MCM5, HSPA8, FTH1, CASP2, CD53, FKBP1A, MTCH1, HSP90AA1, SF3A2, PPT1, TXN, DEK, PCNA, NASP, GTPBP4, DHX38, RBM5, DNAJC7, DCLRE1A, ORC5, CDC5L, PNN, SOD1, PARP2, GRN
Column: pntd.0002923.s008.xlsx-biological_functions-Symbol

Genes (29): MGST3, GPD2, SOD1, FTH1, POLR1B, USP16, PSMC5, SPHK1, POLR3K, GPD1L, MGST1, MAP3K7, PISD, DNAJC21, NME8, TXN, RPUSD2, PSMB6, PLD3, HSPA8, ITPA, GSTM1, DNAJC7, AMFR, CDIPT, THOP1, PLD1, BAP1, HSP90AA1
Column: pntd.0002923.s008.xlsx-canonical_pathways-Symbol

Genes (14): TASP1, GRM7, CTSK, LGMN, PATJ, ACTN2, PDLIM5, LOXL2, LGSN, MOGAT2, PRCP, CTSS, GCNT1, KIN
Column: pntd.0002923.s008.xlsx-top_molecules-Symbol

Paper: PMC4055459
